Source: Rummagene, which extracts columns of genes from supplementary tables. Genes are given as human symbols even where the study used another organism, and not in the table's order.

Genes (166): ACADS ADAMTS19 ADGRL4 ADHFE1 AHSP ALAS2 AQP9 ATP10D BCL11B BPI C5orf46 CAMK4 CD163L1 CD209 CD248 CD300E CD3D CD5 CD6 CD79A CEACAM8 CENPA CEP55 CGA CKMT1A CLC CLEC4E CMTM2 COL6A3 COX4I2 COXFA4L2 CPA3 CPE CRISP3 CXCR2 CYP1B1 DCN DEFA3 DEFA4 DEPDC1 DIPK2B DSCC1 EMCN ENDOU EPB42 EREG ETV7 F13A1 FAM162B FAM3B FASLG FCER2 FCGR3B FCN1 FGFBP2 FOLR2 FOXD1 G0S2 GALC GCSAML GJB3 GK5 GNLY GREM2 GTSE1 GYPA GZMH HAND2 HBA1 HBG1 HBG2 HDC HERC5 HIGD1B HLA-G HSH2D ICOS IFIT1 IFIT2 IFIT3 IFNB1 IFNL1 IFNL2 IFNL3 IGFBP1 IL1A IL33R IL7R ITGB6 JCHAIN KCNJ5 KIF12 KIF20A KIF4A KLF1 KLRC1 KRT24 KRT6A LAMA3 LCN2 LGALS13 LGALS16 LGALS2 LGR5 LRP2 LTF LY9 LYVE1 MAG MFAP4 MMP8 MPO MRC1 MS4A1 NCOR2 NPB NRXN3 NUF2 OASL OLFM4 OTUB2 PASK PBK PCDH11X PCDH17 PIPOX PLD5 PLPP7 PLTP PLXNB1 PNMT PPIL1 PRF1 PRG2 RAMP2 RHAG RHOJ RNASE7 SELE SERPINB2 SFN SH2D1B SH3TC2 SIGLEC1 SLC2A6 SLC38A11 SLC4A1 SMAGP SPIB TAC3 TESPA1 THBS1 THNSL2 TIMP1 TM4SF18 TNFRSF13C TPD52L1 TREM1 UBE2C UPK1B VCAN VNN2 VSIG4 VWF XCL1 XCL2
Column: DataSheet7.csv--gene

Paper: PMC12263617
